Paper: PMC6276591 (part 2 of 2)
Source: Rummagene, which extracts columns of genes from supplementary tables. Genes are given as human symbols even where the study used another organism, and not in the table's order.

Column: peerj-06-5997-s007.xlsx-Pearson_correlations-mRNA_Gene_Symbol
Caption: discovered in trans between 769 lncRNAs and 3,473 protein-coding genes in the pig genome (**Table S7**)  Table S7. Pearson correlations between protein-coding genes and lncRNAs  Click here for additional data file
Genes (1942): VPS28, MRPS7, TRH, SPCS3, GDF9, ZNF862, CBY2, CFLAR, ANKRD6, CHUK, NKX2-8, VPS29, RABGEF1, ZBTB49, LRGUK, VRTN, ZNF205, NRSN2, FIGN, SEC24C, CDC14A, TAS2R60, LNP1, KAT7, KCNJ6, SLC2A13, WHR1, PAXBP1, SLC6A2, HNRNPK, RPF2, BCL2L10, PRKAG3, PRSS33, DDX47, NXF1, CYB561D1, SPTBN5, NSUN7, EFCAB6, EGFL8, EXOC2, FTL, TEDC2, POLR1D, ANKRD10, ADAMTS10, SLC7A14, FAM91A1, TAF3, DBF4, GNRH1, MRPL46, CNOT11, DEPDC5, DNAJC28, PELI3, OR8B8, APIP, RPIA, TIMCC, HIF3A, FGF6, PSMA4, SLC9A6, LRIF1, PPEF1, OR10Q1, URAD, LY6G5C, ASB4, HAND1, CLK2, TSPO, DYNLT3, S100A6, TCF7L2, PCDHGC5, UQCRFS1, KATNAL1, BAZ1B, IDH3B, ST3GAL1, PAN3, ICAM2, AASDHPPT, ACRV1, CDX4, NOP10, SLC7A10, NRBP1, IGHMBP2, ANAPC13, AFF4, TNNT1, TNRC6C, CFD, OR7G3, PAFAH1B2, PARP6, FOXD4L1, CHCHD2, B4GALT5, OR9G4, CDC42SE1, STT3A, MT-ND4, ILF3, RPL35A, EP400, MOSPD3, TEC, FAM76B, OGDHL, NRAS, RPS6KA5, SPTSSB, MUSK, MAPKAPK5, PTS, TNFRSF1A, CLTRN, MMGT1, PIK3R1, SLC25A32, GDI1, TRAPPC2, HMX1, APOD, RBM33, FOXP2, JMJD1C, RHOA, ATOH1, TXNDC2, FCMR, TCERG1, OTX2, TMEM270, EMC4, GARRE1, UXS1, ZNF383, TRIM55, SV2B, USP7, MED29, PIGX, ZNF606, PRDM15, VBP1, CNGA2, SNRPB, CHST7, SLC37A4, TLK2, C1QC, RBM41, STXBP3, EIF3H, PLAAT3, MSR1, SDF2, SLC38A10, KRTAP26-1, MICAL3, SMNDC1, CCDC22, KCNK15, CCL1, SETDB2, PCCB, TTYH1, DPY30, NOL3, PLAC8L1, IQCF2, EXOSC7, ANXA11, EPC1, RPL18A, ATXN7L1, STARD3NL, ABCG2, SFT2D1, DOP1A, ARL1, CPSF7, CDH11, VPS35, WEE2, TMEM239, IL27RA, KCNV2, C22orf15, GNL3L, H2AZ1, FLT3, ANTXRL, ALDH7A1, IL13, LRCH3, PSMD4, FURIN, APC, RFC2, RFWD3, LRCH1, PRDX5, VCF1, UNK, BAZ2A, CYP4V2, CREBBP, HSD3B1, PLP2, OR51T1, MSS51, MGAT1, AGTR1, MID1, ZC3HAV1, NKTR, DSPP, BHLHA9, KMT2D, TTLL7, TERF2, SNX21, YEATS2, CCDC66, COX6C, MFRP, ABHD17B, TRIM77, INHA, PHB2, NUP62, PURA, CHL1, ECHS1, ZFHX4, ALDH16A1, NPEPPS, SLC25A3, VPS13A, LEF1, RAD50, UPF3B, CD63, DUOX1, CSTF1, ANGEL2, RNF19A, ENDOD1, ZNF335, CDC42EP4, TSHZ2, EIF4A2, GLUD1, KANSL1, MLEC, EBAG9, EVX1, SLC22A14, GTF3C6, OR1J1, CWC27, OR9Q1, CAMP, ATG2B, LRCH2, AKAP9, CCER1, ARHGDIB, SAFB2, SCAPER, C14orf119, RXRB, ADCYAP1, KIAA0753, CDS2, FNBP1L, IL15, OBI1, ARPP19, CD28, LRRC52, TRNT1, MIB1, SMIM15, KRT3, UBA5, NCOA6, OR5B17, CSRP2, ASB1, FGF3, PGK1, IGFBP1, BRAF, ZDBF2, ANKRD60, POU2AF3, HMGCS2, LHX4, ARMC10, HDAC1, PAPSS2, C12orf57, BSX, PRR19, MDM4, IL4, TMEM208, SUSD1, TMEM220, MICALL1, SNRNP40, PPIH, DDX60, CD209, RAB8A, UGDH, SEC23A, PSTPIP1, MRO, CD83, GPR39, TRIM44, LIN28A, DISP3, C1orf87, RPL36A-HNRNPH2, IL12RB2, ELP4, EPS15L1, PFKFB1, BRICD5, RPL13A, PSMD13, EMC6, MPP1, POLDIP3, OR5AR1, EIF4E1B, SH3PXD2A, YWHAZ, FAM13C, COQ6, DPEP1, ICAM1, GANAB, CORT, IER3, ANKRD12, BRINP3, TCF7, SLIRP, SAP130, ARPC4, TAF15, PAPOLA, IFNB1, FOXI2, OR52N1, FRRS1L, PRRT1, KRABD2, CDNF, DNPH1, GMPR, TIPIN, SNX12, MROH2A, TMCO6, SEC61A1, ART3, CSF3, USP9Y, HOXD10, PLGRKT, GUCY2C, TBX20, OR56A1, MLLT10, SRPX2, CAPZB, LZTFL1, DNAJC5B, A2M, PSMB9, LENEP, SYT10, SON, BEND2, NIPAL4, UNC13C, RITA1, GSS, RPL8, IER2, GNAS, CAMSAP1, ICE2, DEPTOR, ZBTB33, CDC5L, MANSC4, ARMCX3, EN1, FAM193A, ADAT1, SH2B1, VAMP7, DROSHA, BCL2L13, KDM6A, HDAC9, NRDE2, BMPER, SCNN1G, SNRPA, SRPRB, IRF9, MECOM, HP, KPNA7, XIAP, PDHB, RHOQ, PABPN1, SRY, MYL1, CHRDL1, CC2D2A, UBE2G1, CHAC2, CCDC175, TMTC3, CEP162, PWWP3B, ANK3, MMP8, TBC1D22A, ARG2, BTBD17, RBM48, DENND1C, H3-3A, PSMA5, SCAF11, STOML2, NOXRED1, EBP, RNF44, SPINK5, PLEKHA1, SYDE1, CLPS, SUMF1, RBMX2, TAF7L, PLXNC1, OR7G1, CPNE4, NFIB, CPEB4, AGA, STN1, RBM5, USP45, EMB, COL23A1, ECH1, SYTL5, OR8K5, NRBF2, PDE6D, GDF7, AP1S1, MUC1, DCX, IL17F, NIPBL, ATP9A, IL33, UPK1A, TOMM6, WNK3, SLC66A3, IL2, ESCO1, FBXO36, C11orf97, ELF1, C9orf85, MAPK4, SYNRG, IL22, S1PR4, AGER, MSH3, ZFP42, CCDC88C, TENT5D, COX7A2, CHTOP, GNB5, OR4D5, CXCL17, TXNRD1, ZNF609, SNRNP70, ZC3H13, CD101, HNRNPLL, ZNF558, MLXIP, WDR97, VDAC2, H2BC1, BMPR2, HMGB2, CRELD1, PRKCG, UNC50, CTRC, STAU2, ORC4, MANEA, BPIFA2, EZHIP, C19orf18, CYB5A, CALCRL, CCDC112, DRGX, PCARE, ZC3H12C, WDR90, BPIFA1, LDHD, NTSR2, HADH, CD55, SLC17A5, BAG6, FOXN3, GLP1R, TASOR2, SSR2, USP37, ENOX2, MICALL2, KLF4, FREY1, CYLC2, IQCJ, LAPTM4B, VSX2, CHD1, MAGED2, PDHA1, NFAT5, PLCD3, MC5R, BECN1, HPCAL4, ZMYND8, ZNF846, DDI2, TELO2, CELF1, MED15, RBIS, ERP44, ESF1, ZCCHC2, CLDN16, BARHL2, DDX18, KCNA1, EXOC3L1, TLR3, HIPK4, SPO11, TMEM63B, RPS16, SAR1A, PKN2, TAAR6, ZNF572, SUPT4H1, DHX40, NDUFS1, SH3KBP1, DMTF1, SSR4, NAA10, PROP1, TNNI3, CLDN25, ALDH9A1, PHF20L1, CD47, CASC3, BDKRB2, CHRNB1, RAB14, OAZ2, TKTL2, MBNL3, PPHLN1, MTO1, BCLAF3, KPNA1, ANK2, CILK1, IL4R, GTF2H4, CMTM5, SF3B6, DDT, C3orf49, ZIC2, MARK2, RPL13, MGAT5, TBX5, LONRF3, CIZ1, STOML3, SLITRK2, C6orf58, CRX, CEP83, MAVS, KLF10, DMKN, DHDH, XIRP2, KLHL30, BTK, ZNF202, SLC4A1AP, NLRP9, CD200R1, CD84, USP20, MEP1A, TSC2, FGFR4, KRT74, VMA12, RBPJ, TEX101, TMEM131, RGS21, SRSF11, TNNC1, CCDC190, PUS10, TAAR9, FHL1, OSTF1, ARHGEF16, BEX5, PDLIM3, PDZD4, OR51B5, CCNI, SPOCD1, CUL9, URI1, ASPHD1, NTMT1, TYR, RAB7A, UTS2, MKRN1, DSG2, NENF, C20orf202, BCLAF1, ZSCAN20, MAK16, DCAF10, NSRP1, SLC25A17, LEPROT, FTMT, RNF4, CAPNS1, RBPMS, TTK, SLC39A1, CDHR4, FBXO44, OR11H4, PSME1, MPZL3, RNF2, LECT2, PLG, EXPH5, SOX3, IGF1, OPN1SW, TEX44, TERB2, HYI, FXYD4, TMEM202, ZNF692, DECR2, TPPP2, MED14, CRISP2, IREB2, ATP5MC3, LEUTX, LYG2, SMYD4, GAP43, HIVEP2, LGR4, SIKE1, ACMSD, PIGA, SOX30, MAP1LC3B, SIM1, ZNF157, MT-CO1, ANKRD40, CD6, GTPBP8, ETAA1, OR5J2, ONECUT2, PIGP, ADAR, LY6G5B, GPCPD1, AHI1, FGF10, LRTM1, ZNF19, NECAP2, TRIM13, ITM2B, CHD3, TRAF3IP2, EIF1AX, MAPDA, OR4E2, FREM2, EPHX2, C19orf44, MDC1, MRNIP, CCDC14, ZPLD1, MORC3, ATG12, ZNF641, CHRDL2, PNLIPRP3, ETFA, GAS2L3, POU4F3, SENP6, ATP5F1B, NKX2-4, TMEM185A, OR5AS1, LCOR, KLF9, OR5AU1, PI4KB, SKOR2, C2CD3, OR2M4, ZNF510, ZNF316, MAOA, ODAD1, TAB1, PFDN5, UBXN6, ANXA6, USP40, EPM2AIP1, FAM229B, GHDC, TAB3, CHERP, MELTF, GKN1, DHX35, RBBP6, ZNF704, ATXN7, RING1, BECN2, JHY, TANC2, SEMA7A, C6orf47, ADH5, CNOT6L, ZNF148, TSPYL1, ZNF106, ITGAV, CCDC81, TAF11, ATXN7L2, PSMB6, TRPM7, SPHK1, CT83, PNN, OR2T1, WDR3, ZNF318, INTS10, STMN2, AMZ1, SLC9A1, FABP2, TAL1, GHITM, NHS, BACH2, NCKAP5, PTPN20, SAA1, PADI1, IMPACT, RAB33B, CHST3, OR4K17, OTUD6A, IL5, PABIR1, ZNF691, TANK, RFC5, OSTC, BCL11A, CFAP100, EXOSC10, UQCR10, LRFN5, KAT2B, IRAK1, PTP4A2, SLC25A36, CRYBB2, MT-CO3, VASH2, PPP3CB, CD300C, EPX, CACNA1G, ARL15, TTLL5, SEMA4D, LUC7L, DCLRE1C, MED11, IQGAP1, SARDH, RBMX, DYNLRB1, FKBP6, CHD8, CLEC12A, SH2D1A, RBM15, ZMYM4, CDIPT, MRPL17, PRR22, ATP5F1D, ANXA7, CSNK2B, COMMD6, GTF2H3, GGT1, SOD3, BORCS6, SEC11A, DRC5, SETD2, HAUS7, ASB9, PEX7, SEC11C, FOXP3, NFKBIZ, FZD4, VTCN1, ANKRD65, TOGARAM2, GLT8D1, CHODL, EIF1, BUB3, CMTM8, MAGEB16, NCOA2, ZNF251, ZNF385B, RPL39, HSPD1, MAP3K6, PAK1IP1, WBP2NL, DRC2, HSF5, MT-CO2, STRA8, ZNF280C, NDUFV2, ANKRD66, PDK2, RPS21, PATL2, RGSL1, COX5B, CMAS, HSF4, LRP3, VPS36, TET2, RNFT1, NR3C2, OPN5, KCNE2, ZNF800, DERA, FOXR2, DENND6A, PPRC1, REL, CD3D, ZNF76, IL1R2, SLC27A2, PPP6R3, COPB2, IGF1R, RSRP1, PON3, CPA6, EGFLAM, ZFHX3, PLSCR5, PAGE2B, PLAGL1, LHX5, ZC3H14, CASP12, KIF2B, SMS, GCA, S100A4, PNCK, TSPYL2, ALG13, CD244, CAMSAP2, PHF21B, APH1A, DOCK9, TRIM7, UNC119B, KCNIP4, WAC, SEC61G, TRMT6, IL9, CDK4, CRTC2, GARIN4, QRICH1, OR51B2, FOXK1, PLEKHA7, MAL, PRR14L, PGPEP1L, MCF2, TRAFD1, INSYN2B, SAXO5, HIRIP3, ELOA, PNMT, TACSTD2, CCDC51, MCAT, MYH1, SMAD5, TSPAN31, RBMS2, ARF3, ZNF608, ACTL7B, RBM25, FIS1, WASF3, PIGM, ST7L, TALDO1, SCML1, ACTRT2, OGT, GMNC, SLC39A14, GABRA5, GPR3, GLT6D1, CDKL5, MMP9, SHOX, THBS1, MS4A7, NELFE, ARK2N, ECSIT, LRIT2, ESR2, RAB25, INO80D, ADIG, SETBP1, AWAT2, RBM26, SLC41A3, SPATC1L, TRA2A, EXOSC9, CHMP2B, CD34, EEA1, ARL13A, TSR2, ANKRD42, ANKRD27, PSIP1, PDCD5, CLCN6, GREM2, TSEN2, CEP89, MSL3, PRSS56, NAA30, KCNAB1, PHTF2, PATL1, CPLANE1, SF1, COL7A1, IL17D, PHLDB1, SAXO4, DUSP1, CHD7, SFTPD, PSMB11, SOX14, ORC3, DGUOK, SLC23A1, ZNF674, GPR34, CNPPD1, DGAT2L6, OR52L1, GOLGA4, ABCF3, HOXC10, ZHX1, HMX2, RAX, REG3G, TAS2R41, MTNAP1, PPP6R2, S100A10, MT-ND5, SULT1C2, PARM1, MEA1, SATB2, NPBWR1, PARD3, BOD1L1, PAK1, DENND10, FBXL20, RBM12B, MT-ND1, GNB3, PGRMC1, CD151, TOX, ITM2A, UQCC4, ARHGAP4, FCHSD1, SFSWAP, SAP30L, MARCHF3, PPIG, AP2M1, ITGB1, EVX2, IL7, DARS1, TOP1, ZBTB17, PARP11, LSMEM1, HOXA11, SLC5A5, SYNGAP1, MEGF11, ITGAE, LDHA, FABP3, CA14, RUSC2, EEF2, PRDM13, PPM1F, PPP2CB, PAN2, KIAA0232, PLS3, SNX16, CDKN2AIP, TRDMT1, TBATA, FGF17, ATAT1, SNUPN, WASL, WNT1, SLC15A5, GMFG, DGCR2, ASXL1, TGFBR1, LENG8, SCAF4, SEPTIN6, GAD2, SMLR1, ATXN2, SMU1, DICER1, FAM110A, MAT1A, WDR45, RCAN2, AGGF1, DYNLL2, DNTTIP2, CD40LG, HADHB, ERICH1, PDCD6IP, GRAMD1B, RCVRN, CCDC88A, HUWE1, S100A14, PCDHGA9, GPR85, DIPK2B, CRYBA4, LMLN, BRD4, EFCAB3, ING2, SLC22A12, TAAR8, ANAPC16, CLDN17, TRAF3, PRPF38B, GPR139, SNX11, ZFYVE26, HOXC13, ENO1, TOX3, ZCCHC7, KIAA1671, EMSY, MAS1, MSANTD2, SIX6, TUT4, PPP2CA, CD36, RD3L, SRGN, P2RY4, FANCM, MTMR3, AATF, SETD1B, VCP, TPRG1, TCL1A, SCPEP1, TRIM31, PCYT1B, DIMT1, SYNDIG1L, OR5B12, TSPAN14, FOXP1, TAB2, UBN2, PEX11B, FAM170A, IL11RA, SEMA6D, ZNF280D, DMC1, FOXF2, EFHC2, CIAO3, NCAM1, METTL1, ALX1, ZHX2, OR8D2, OPTC, LDB1, RPAP2, PCF11, GADD45G, CD86, CFAP276, FOXN2, SUCLG2, HOOK2, RNF7, SLAMF6, CENPI, ACACB, PLAAT5, CAPZA1, TMEM87A, HEXB, DDX39B, MC3R, SYCN, EIF4E3, MYCBP2, S100A16, AP2A1, SIRPD, THAP1, CCL5, KMT2E, SLC6A19, HCRTR2, ERMN, TRIAP1, RPUSD1, INSR, SAMD14, HECA, CRAMP1, CP, IL17RD, DENND4B, CENPP, STRN, MACF1, DLEU7, RNF38, NOTO, ERCC6, SULT2A1, LBX2, PPP1R15B, ZNF423, INTS6L, CLDN18, RSL1D1, PVALB, FOXK2, VPS51, MEOX1, POLR3A, EP300, LAMTOR2, OR5I1, SLC6A13, LENG1, APCDD1, S1PR1, JARID2, CDCA3, IYD, INPP5D, NCALD, TMED10, NSD3, BMPR1B, KCTD6, TSPAN6, ARV1, GPN2, CCL20, ARHGAP10, NISCH, ZNRF4, BTBD19, SIRPB2, FATE1, KBTBD3, CEP135, MRPS18B, PCNX4, PAGR1, EIF2AK3, CCDC110, HAMP, NFATC2, SF3A3, UBE2N, STX17, WDR19, RUFY2, TINF2, RC3H1, TSNAX, LEFTY2, COMMD3, GAL3ST4, ARID2, ZFP64, WASF2, OR4K13, ACTL8, ABLIM1, NDUFAF7, MAP7D3, PHF21A, CEP164, ATP2B3, PRDX4, ESRRA, SH2B3, SLC46A3, CHID1, NFKBIA, RBBP4, LCN8, PHF14, ADGRG3, TIMP1, NTRK3, IFNL3, DEFB123, GTF3A, FKBPL, ASAP2, SP2, MAP7D2, MTERF4, KCNC3, RNF145, NPTN, RAB4A, RNF111, TSPAN7, OR52H1, OR8D1, CCDC82, PTBP3, CIART, PAX6, ZNF280B, ZDHHC9, GRPEL2, TEK, CYP21A2, CD300LB, YJEFN3, ATP6AP2, RPS17, IL17A, SGIP1, OR5D18, OTOL1, C20orf173, CCL21, PHC1, MME, ZP4, MTERF2, CHD2, KHDC4, ATP5MG, PCDHGA12, HOXC11, MCUR1, SRD5A3, SALL3, OTUD4, FGFBP1, LTN1, CCNL1, MT-ATP8, NMUR2, TSHR, HOXA5, THOC2, FAM174C, CD9, SETX, MTERF3, PECAM1, ZIC4, SRSF6, FRS2, TSPAN17, TCEAL1, OR52E5, SPCS2, DNAJC14, AADACL3, MARCHF4, MYSM1, IL26, OR2Z1, SERP1, NOX4, PRPF40A, FAM133A, LHFPL5, TGM1, ACIN1, SIRPB1, ZNF827, SMARCAD1, BMP15, CCNI2, PBX4, TNMD, OR1N1, CFAP47, FAM193B, MAMDC4, KAT6A, RPL10, TG, IGBP1, CDK12, HPS6, CCDC38, OR6C76, EFR3A, TMEM35A, ELK1, KIZ, FAM222B, NANOS3, TASL, TRIM66, STAG2, SYNE2, USP8, VRK3, TENT2, C2, BAZ2B, AIFM1, PRR3, SIX4, GJB1, CALCA, SLC25A4, TMEM184B, PEBP1, PABIR2, SNED1, RLF, SLC31A2, CDC7, TAAR2, MROH6, ADHFE1, ARPC1A, PTPRD, SEPTIN7, MRPS14, SLC30A8, SFMBT1, DHX32, QSER1, ZNF605, HACL2, KRT35, PCBP2, DCUN1D4, IKZF5, STEAP4, ADAM30, ESX1, PRR27, PSMD2, SLC25A43, DR1, TCF7L1, ADAMTS4, ABCB7, SDC1, ZNF382, PRADC1, BGN, POU3F4, COX15, SCD, CAMTA2, CREB3, PRICKLE1, CR1, POPDC2, CBX1, GSTZ1, AARS1, STPG4, MALT1, DPPA5, SMC1A, USP6NL, RMP64, M6PR, OAZ3, GPS2, STING1, HHLA2, RP1L1, MEF2C, NCOR1, CNOT7, IKBKG, CALHM1, NPAT, GABARAPL2, KAT6B, SRSF9, ETV7, FCHSD2, MORF4L2, SELENOS, OR1M1, FDX2, MS4A8, SELENOT, PDIA6, SCAF8, S100A2, PPP1R3E, PRSS50, TCEAL7, TNFRSF17, BCOR, ADAMTS12, BICRAL, RPRD2, HIVEP1, EEF1G, SCN8A, SPAG8, GALK1, MED12, CCDC186, SRRM2, POU2AF2, PCDHGB5, SPAST, CA7, LRRC30, WNT16, CPEB3, SAMD9, ZSWIM8, CAPRIN2, UBA7, ZAR1, LAYN, LEMD1, MLLT3, MRPS15, EFCAB5, NXPH1, CD53, ESR1, DIAPH2, ACCS, ANKRA2, ZFR2, MADD, CPNE8, KRT84, PHF8, NDUFS7, OR1N2, LY6H, TCAIM, RXYLT1, PLPP2, RPS4X, MARCHF7, TUBGCP6, CKAP4, PRELID2, CMC4, KIF26B, FAM209B, SLA, MCL1, STRAP, BRD2, NKX2-2, C5, KDM3A, SLC35F5, PLIN3, LMTK3, PCLO, SLC25A14, MAGEB5, UBA3, FANCE, G3BP1, CENATAC, LRRC15, LPAR4, NIN, SPACA1, DOT1L, FAM228A, FMR1, GPR150, CEP85L, DDX3Y, PM20D1, RMND5A, GSX1, PRRC2C, TBC1D5, CARTPT, LALBA, IGF2BP2, PBX3, IL12A, KIAA0408, MRPS2, ATP5F1A, IGIP, SMARCA1, OR1J2, PLAUR, SLC39A4, DMBX1, BPIFB1, PRKAA1, SGSM2, LARP4, ASPN, CNOT3, ARPC3, OR4N5, OR5A2, CSTF2, NDUFAF5, UNC45A, HOXA6, FAM167B, CD207, LYZ, UQCRQ, SLC24A3, TBC1D8B, INO80, ZFYVE21, DDR1, PITHD1, CLK3, GUF1, ZNF182, SAP30BP, MPHOSPH8, OR56B4, HOXD12, OR2L13, TCEAL2, CD48, CASP9, SRPX, MOSPD1, OR6T1, BPNT1, ALPK1, ADAD1, ADGRF1, COMMD9, FOXB1, CCDC39, STPG3, CACNB4, EOGT, ZCCHC14, CUX1, BTG4, PDZD11, LUZP4, ZC3H7A, COG7, MKI67, SCML2, MRPL13, DNAH10, MYPN, IGDCC3, PRPF3, ZDHHC3, ALS2, RPL29, YJU2B, KLF13, INSM1, NSD1, NCBP3, YWHAH, PSMB4, NEBL, ALLC, DRAM1, CBLL1, SART3, ARPC5, AMOT, CSTF2T, GSG1L2, CDK16, OR5B3, NEXN, NLRP11, L1CAM, CCR6, DHX38, YWHAE, ATP5PD, MYCT1, BARHL1, PIP4K2A, TNFRSF18, SGTB, ACO2, ILF2, SPEM2, RNF215, SKIC8, RPL3, AMBRA1, AFG2B, OR52E4, ATOX1, MT-ATP6, UXT, PRDX6, MTRR, PEX19, CAPRIN1, RCHY1, PITPNB, CDK13, FGF18, NRP1, ZNF512, MPC2, ZMAT1, EDEM2, R3HDML, DNAJB1, IPO4, DPP8, OR6P1, NDUFA13, CCDC15, TTC1, NSA2, C15orf40, PCMT1, E4F1, PABIR3, CYP2J2, DHRS4, RCCD1, PROK2, CCNT2, LUC7L3, SERINC4, PPT2, MT-CYB, DNMT3A, NPY5R, OR6C65, BCORL1, ENAH, ASNS, BPIFB4, HNRNPM, CD44, DEK, FOXR1, ACSF2, ERBB2, PSAP, HELZ, NGB, HAGHL, GPM6B, ZDHHC18, FLOT1, GPR32, SMCP, GRM6, TSC22D1, ZCCHC3, BRD3, SS18, PCGF3, OR13G1, AMPD1, EIF2S1, CRIP3, RALB, MRC2, OR8B4, DDC, OR11H7, TSACC, TMEM255A, ASIC4, DCP1B, WTAP, TMEM183A, MLNR, ACTL7A, ZKSCAN5, DIS3L, TXLNG, PSMB1, AKAP3, RALGPS1, RNF214, ZNF804A, PDE6H, TUT7, TMBIM6, IQCF1, PHC3, GORASP2, TSPAN9, TFRC, CLK4, USP30, UQCRC1, JAKMIP2, GATAD2B, BRD10, SURF6, RPL26L1, VAMP8, ANKRD7, PHF12, FCGR2B, AKT2, CCL27, GINS3, ONECUT3, HSD17B10, CBFA2T2, AJUBA, UBE2A, SAMD8, ASXL2, KRTDAP, GSDMC, C1QA, MT-ND3, TAF2, EMX1, ZNF75D, TMEM268, CIMAP1B, SLC32A1, UBP1, KDM5C, GCLM, SATB1, DDOST, FUS, NPPA, ARHGAP21, SEC61B, PSMA8, RRAGA, SNAPC1, CATSPERG, CC2D2B, UBE2V1, ETFB, FOXQ1, OR5B21, GBA2, POU2F1, SRSF4, IZUMO1R, OLFML2A, RBBP7, HAL, S100A7, ZNF830

Column: peerj-06-5997-s009.xlsx-phenotype-cis
Caption: disease, inflammation, or immune activation (searching for information in Web of Science and GeneCards, **Table S9**)  Table S9. The understanding of susceptibility or resistance to C. perfringens type C infection  Click here for additional data file
Genes (17): MX1, IL12A, CD14, CCL19, CSF2RB, NLRP3, IL17F, OAS2, GADD45G, RSAD2, ITGAM, IL1R2, FN1, CSF3R, LEPR, IL17RA, MMP9
